Paper: PMC5928200 (part 1 of 4)
Source: Rummagene, which extracts columns of genes from supplementary tables. Genes are given as human symbols even where the study used another organism, and not in the table's order.

Column: Data_Sheet_2.XLSX-MADs-symbol
Caption: The DADs outnumbered the MADs (Figure **2**)  Click here for additional data file
Genes (489): TOB2, KIFC3, LMNA, MKLN1, EMILIN2, MYC, RPL19, ERBB3, NOL8, SCUBE3, KRT19, DDX54, ALKBH5, GMNN, SLC25A36, SLMAP, SP140L, SRP68, CLSPN, NDUFAF3, ITPR3, RPL8, NCLN, GAN, FASTKD4, SAXO6, GALNT11, PAK1IP1, PINX1, KLHDC8B, ZNF292, ZFP30, DSTYK, NUDT4, MRPL20, NDUFAF6, TAF11, ZNF189, KIF20B, PIM1, TBC1D23, SIKE1, FYTTD1, TRAF4, SEL1L, CYB5R4, DDX1, SRSF5, CFL1, SKA3, PDZD2, TMEM184C, TNRC6A, SUMO3, FREM1, CCND3, PDS5B, GNG7, USP46, EIF4A2, SENP6, POLR1G, HIGD1A, PARD6B, CBR4, SPC25, SPTSSA, CAT, AFG2A, ENPP6, YWHAB, RPL13A, CCDC59, POLQ, DNAJC8, ABCF2, DDOST, S100PBP, SHPRH, LATS1, HAUS8, STK35, ATP6V0D1, SHTN1, AHI1, ZNF638, EFHD1, CADM3, KCNH6, DDX4, MFSD8, LGR4, SDC2, PIH1D1, NUDC, IL36RN, MSH2, SOCS4, RAP1A, SC5D, TRA2B, LCP1, PGAP4, MFAP1, MOCS3, FOSL1, UBALD2, DAPK3, MTMR2, PXN, TOB1, BCLAF1, TOP3B, GPD2, SCAF11, ZMYM3, CSRP1, UCP2, SCD, DCAF12, SLC39A2, VPS39, LGALS1, RPN1, TAF1D, EIF1, ZNF74, MYLK, AASDH, CNN3, SMIM19, NSUN5, NXF3, PRSS23, RECQL, SLC39A4, UBB, ASB3, RPP30, EFCAB11, INTS1, EIF6, PWWP2A, ESF1, FXN, CHML, PPIA, FLT1, TFEB, SLC10A1, TMEM201, CLK3, JKAMP, TICRR, SNRNP40, LPAR3, CEP55, HSD3B1, PPP2CA, WDR5, HMOX2, SHQ1, SCUBE2, RUFY2, SCAF1, TALDO1, YBX3, TMED8, DYNLT1, SGO1, EXOC3, NCOA4, PAIP2, PHKA2, PTPA, POGLUT2, ZFAND2B, TOX4, RBBP5, NOLC1, HNF1B, MAPKAP1, EPHA2, NYNRIN, ACTA2, MYO1E, PKP1, SBDS, PER3, POLR3B, CDKN1A, TRIOBP, STK40, PMPCB, RPL28, ECE1, DGCR6L, CCND2, SPG7, CYFIP1, ORAI1, PHRF1, IER3IP1, TOP2A, DAB2IP, GPATCH2L, UBALD1, BOD1, DEGS1, PAAF1, LMNB1, POLD1, LRIF1, ALPL, CERCAM, SPINT2, CCDC186, RPL15, TDRD1, ZNF397, PANK3, FAM13C, RPS4Y1, ATP5F1D, ANKRD10, CLDN1, HOOK3, MAPRE2, COMMD2, ELP5, VPS29, THOC2, ITPRIPL1, TDRD7, IFITM3, TMCC3, NAA11, PLEKHM1, ZNF331, LIX1, OTUB1, CARF, TET3, UBA5, BNIP1, NEMF, ADAM19, KLK7, IKZF1, GAPDH, JUN, RAB23, HKDC1, DRAP1, PABPN1, LPCAT1, ZNF473, CDC37, ST14, EML2, RTL5, SLC15A1, BRINP1, ADPGK, RANBP3, RSL24D1, DIS3L2, HP1BP3, LIN7C, MRE11, MRPL43, DDX42, SINHCAF, DYNLL1, CDNF, PAM16, MAPK8IP1, AGTR1, RETREG2, UTP18, SRSF10, SENP2, RPAP3, LPCAT4, GPATCH2, PTPRF, AMPD2, PPP4C, SPNS1, MAFF, CYP11A1, IRF1, CYP17A1, VWA8, REXO2, PDHA1, ARF5, BOD1L1, LIG1, OSMR, ACTL6A, GIGYF2, THUMPD3, TUBG1, PLPBP, CDC20, CYTH2, SRBD1, ZNF266, RNLS, BCAS3, KRT7, ATP5PO, PERP, CHRNA1, DBNL, SHOC2, ZNF583, SIK1, CT47B1, SEPTIN6, TUBA1B, STXBP6, CDC42EP1, ARPC2, MUS81, THBS1, KLF4, SCARB1, MMP15, SLC43A1, TXNDC9, TWF2, MIER2, FSTL1, PDPN, LRRC30, TMX3, FBXO30, ERH, ERGIC1, SMTN, NAALAD2, MRPL19, SERTAD3, YIPF3, SPSB1, TDRP, NFKB2, COPS3, GGPS1, TUBB4A, MAPKAPK5, KLHDC2, ZNF226, TMEM11, SAFB, RPL12, MCC, PDXK, NPC2, GUSB, LBH, RPL37A, FA2H, MIA2, POLR3GL, SULT1C4, ATAD2B, SDHAF2, TNFRSF1B, EDEM1, TKT, TXNRD1, MYL5, FER, NEU1, DCAF15, PKP4, RPL35, VEGFB, OAF, IER3, TRIML2, MGRN1, EMC10, CNTNAP1, HSD17B13, MPZL3, FUNDC2, CTSD, CITED2, CTPS1, AGTRAP, CENPU, SH2D5, TBL3, PPP1R15A, TXNIP, DMWD, TAF13, ZFP57, ERLEC1, RPS10, ST6GALNAC1, LUC7L3, PTPN9, DBT, ZNF589, ZNF512, RPL24, FAM133B, OGA, AAK1, GABARAPL1, EPAS1, PSMD3, ZNF283, PPP1R13L, DHCR7, MUC1, CYB5R3, ZNF268, RTF1, NDUFA11, ZNF419, SGCB, RNF41, CC2D2B, DDX17, NOP10, AK2, SWAP70, ZFP1, MFGE8, COPG1, DNAJC9, UBXN1, ANP32E, ERF, MPPED2, RUBCNL, FAM50A, ZNF598, SLC13A4, TRAM2, RNF114, DCHS2, KIF15, PWP2, VPS26B, MED10, DYNLL2, CST3, EIF3K, KLK10, GATA2, RPL7A, ENO1, BHLHE40, ELOB, RPS2, H2AJ, R3HCC1L, RER1, ATP6V0C, ANXA2, PRKAB2, WBP1L, ARHGAP29, IFI44L, RRP36, NUP54, MADD, MPC1L, MID1, TRAF3IP2, ZNF791, SLC12A2, DHX57, RBM5, AP2S1, TPPP, NASP, CASK, TMSB10, TNIP1, RALGDS, RERGL

Column: Data_Sheet_2.XLSX-DADs-symbol
Caption: The DADs outnumbered the MADs (Figure **2**)  Click here for additional data file
Genes (632): HIF1AN, TIMM13, ITPK1, EIF3J, CNDP2, SYAP1, UFL1, ECH1, PGRMC2, DIAPH3, PSME4, CEP295, TBC1D13, TRIM14, ALDH2, GXYLT2, FGF2, ZBTB1, ROBO1, RPL27, KLHL21, ESCO1, GAREM1, APOA1, ZNF174, IQCE, YIF1A, LARGE2, BLOC1S3, TIMM17A, PARD3B, ZC3HAV1, LY6G5B, MED12L, BIRC2, RNF212B, HOOK1, SUOX, SOD2, COX7A2L, NHERF1, PVR, PGM2, PLK3, POLR1F, MITF, MTERF1, IFT88, ZKSCAN1, PES1, GIGYF1, CHUK, MSMO1, DLD, CAPZA2, PLA2G4A, PIGA, THAP12, NABP1, TPMT, PLTP, SOCS2, CHD9, CWC25, SRPX2, PHC3, PHOSPHO1, ARID2, PRKCA, CAPNS1, COA8, REST, TXNDC16, PALB2, ARHGAP1, HERC3, RAB11FIP2, SLC39A11, CNOT8, TENM4, CBX4, ETS1, TET1, APOL3, PYCR3, ZNF550, JAG2, WDFY1, NKIRAS1, ANXA11, SSR2, AADAT, A2M, H2BC11, ANXA5, TBX18, ARID3B, NR4A1, HDAC11, TASOR2, ECI2, H1-1, FCHSD2, PNO1, TGFB1, CEP78, CKAP2L, INTS11, ATP1B2, CDC42BPA, CDK2AP1, RIC8A, E2F4, NDUFA9, RHOBTB1, THBS4, PLCH2, NDUFA10, TMED7, GPR171, BTBD9, ACAD10, LNX1, CSRP2, CCT6A, TPBGL, SNAI1, DPP4, MTFR2, CPPED1, SEPHS2, SYNGR2, ENDOU, ZNF215, ADCK2, DGUOK, NLK, NUFIP2, ART1, ELP1, E2F6, PAIP2B, JMJD6, PRPF40A, GATA3, RHOG, CDC42BPB, TOM1, PPIG, ETAA1, CCDC136, FGFR4, ADSL, KCTD3, ILDR1, KXD1, CEP85, NOL7, CHST3, JAKMIP2, NAMPT, FEM1A, DOP1A, IWS1, LRRC3B, SSR3, PLAU, CD44, BDP1, ERCC5, UQCR10, CHCHD5, DAPP1, TM7SF3, HSD17B10, PDE1B, SIRT5, FLNA, MPZL2, RYK, PFKFB3, B3GNT6, PRDM14, MAL2, MGAT5B, FGR, PLEKHH1, ETV5, APP, TSR2, S100A3, HEG1, TMEM175, TMEM192, STYK1, CTNNAL1, TTN, CRISPLD2, FBXO38, FBLN7, EEA1, ACOT11, DUSP1, NPL, USP33, RBM22, SHISA5, GATM, PHLDA2, PTPN21, SLC2A1, KIFC1, SYCP2, EIF5A2, ADA, ZNF814, SAMD8, ABHD11, CHRNA7, SHISA2, CREBL2, USP12, SH3BGR, PSMA4, GRHL3, PRAF2, MXRA5, SF3B5, ARFGEF3, CENPA, ZNRD2, CTSL, RPSA, SUPT16H, HYAL1, CCHCR1, TMF1, IGSF11, RNASE1, DNAJA4, ATAD3A, DENND3, YLPM1, HADH, SPRYD7, SRF, SLC39A6, NDRG2, PTK2B, MIOS, TERF2IP, NSMCE2, IL11RA, EAPP, APC, TDRD9, IL10RA, ADGRL2, IGF2BP3, OGFRL1, SSH1, ATF1, CCNG1, GCNA, LTBP1, RPL27A, CDK6, CHMP7, PPP3R1, IL2RG, PLEKHB2, PTGIS, NUCKS1, ZNHIT1, EIF1AY, TUSC1, YKT6, RHOB, LPAR1, NEDD4, MAP4K4, TPRN, CD74, DDIT4L, CSRNP1, PIGZ, PLXND1, MTMR11, MYL6, NPRL3, ZNF227, H1-5, TBC1D1, HEATR1, MAML1, HPCAL1, IL1RN, RARS1, GABRP, VAMP7, CNIH4, PANK1, SULT1C4, SCNN1A, ST6GALNAC6, SLCO1A2, DDR1, PRXL2B, BCAM, NCOA3, RAP1GAP, PPM1K, TTBK2, MMAB, FOXN3, TOMM22, LIG4, PKN2, SLC27A1, SALL4, IGFBP5, PTPN12, GBP4, WWP1, PLS1, THADA, HSF2, IFT38, MAST4, LRRC4, CLDN7, BUD13, MEF2A, COL12A1, PCGF2, SULT2B1, CD24, KIAA0232, TPD52L2, FYCO1, BSPRY, CXXC1, PM20D1, TMPRSS11E, NOL4L, AP2A1, CYRIB, MYO5C, RPS25, USP2, LNPEP, HIGD1B, BACE1, HNF4G, ICAM1, IMMP2L, ANKRD49, RAP2A, ZNF572, ENAH, SELENOI, GEMIN8, BRCA2, MAP4K3, CFAP54, TUBB3, CREB3L4, NDUFA8, SETD5, KIF2A, RALGPS1, PRPF38B, FAM217A, AASDHPPT, CCL22, PARM1, MYOF, RFX1, CD300LG, H3-3A, LLPH, GRAMD1C, OSTC, ATP6V0A2, TAP1, ST6GAL1, SNX1, JADE3, ALYREF, CNNM4, ERP44, RBBP8, EMC7, TMEM135, CHMP4B, ATAD5, LIMK2, NSMF, IMPG2, SMN2, RABL6, SPTLC2, LIPH, SEMA4C, LTBR, EVI2B, SLC38A9, OSBPL11, GPR3, CKAP2, VEGFA, FKBP9, PSMD4, DHX58, KLHL7, RPL23A, PIAS1, SMS, BCL6, GFPT2, TGFBI, HBQ1, EPB41L3, CENPE, JADE1, RXRA, ERO1A, BRD9, CLTB, GPR18, MCM4, ZNF263, ZNF143, LSM14A, MYO9A, B4GALNT2, BTG2, LAMTOR3, TCAF2, NDUFC1, COX8A, CCSER2, OGDH, MT2A, TBX1, AKAP1, ABHD4, UQCRC2, TRIP4, NID1, HERC1, ITGB3, RASAL2, FMR1NB, SLC8B1, ZBTB10, GNA13, EXTL1, ANKRD12, FAF2, ARID4A, PACC1, AIF1L, DOCK9, TXNL1, RRM2, XAB2, COIL, ALCAM, ANKRD26, MED6, SLITRK2, ANXA7, MPP2, NDUFB4, UPRT, IRF2BP1, SPRY4, TOPBP1, ARRDC3, PROM1, VPS35, DHX37, IGSF5, SESN2, CRPPA, UBE2H, EFS, SLC39A8, CCNI, IMPACT, MTMR4, CKS2, ATAD2, PPTC7, FAM13A, ZNF644, LGALS4, PLEKHO2, KRT80, ARSB, MUC13, FUS, LPXN, LGMN, OGT, NUGGC, ANKRD31, WHAMM, TICAM2, XK, NREP, SMPD3, MACC1, SVBP, LYST, SLC7A1, GNA15, SPTBN1, ENTPD1, PCSK7, GIMAP8, PRKAB1, MCM5, ZNF674, CHURC1, RPL11, SLC19A2, ZGRF1, UEVLD, ALMS1, PHF8, SERP1, PDF, NR3C1, SALL1, CPNE8, SESN1, TMEM141, TLE5, RBM44, MOCOS, GBP2, CDKL5, TSPAN3, HNRNPH3, NTMT1, GALK1, PLXNA1, RNF207, EPHB2, CHMP2A, SLC37A3, MBD5, ATP5F1C, DEK, CRMP1, ACAA1, NKAIN1, DCAF6, DAGLB, PGK1, NSA2, KRT5, SFXN1, ERICH5, BBS2, CRIM1, USP5, RPS16, CENPN, LRWD1, CEP290, HSPB1, ATRX, ARRB1, KANSL1L, ERAP1, LRP1, MARCHF3, PTPRT, TP63, MCCC2, ANGPTL1, GPX4, SMC4, GRHPR, WWC3, PAXIP1, CAPN3, BICC1, PIK3C3, RBM12B, ANKRD1, MYO5A, MRPL42, YIPF5, PPP2CB, KMT2E, CDAN1, FOLR3, ASXL2, OAZ1, LMAN2, MEGF11, EPB41L4A, ZNF382, SCIMP, RPAP2, SMURF2, FSCN1, H2AC17, TAF1A, FAM20A, SIK3, UNC13A, SPON1, GRIPAP1, PTPRM, SPATA22, FABP3, STK10, EEF1G, HSD17B11, MX1, POLR2L, MOB3C, PPP1R11, NDUFS2, PRR11, RPL35A, TMX1

Column: Data_Sheet_2.XLSX-zMADs-symbol
Caption: The DADs outnumbered the MADs (Figure **2**)  Click here for additional data file
Genes (1535): TBC1D23, POLD2, PTPRF, TCF7L2, MTIF2, H3-3B, POLR3B, PEF1, JAGN1, ACBD6, MAP2K2, CCNL2, CACNA1H, SLC25A33, TXNDC15, MPHOSPH6, MRPL28, LSR, DBF4B, SLBP, PKP1, PSIP1, MLXIPL, PKMYT1, CIB1, PDLIM4, CADM3, PPIB, PAM, SMIM14, AFG2A, CAST, SREBF1, CDC42EP3, DHDH, STARD3NL, DLX3, GCDH, LRP10, NMNAT1, CCND3, MTAP, TRAF6, EIF2B4, NLE1, TRIM6, WDR13, CXADR, UTP23, GAPVD1, MIIP, VPS37A, ACOT9, NFU1, MTHFD1L, AP3S2, PDLIM7, CLPTM1, HYAL1, MYL4, COMMD6, SULT4A1, CDC20, ANKRD11, ZFP69, PPP2R2A, CCDC47, RECQL, BRCC3, GABARAPL1, ZNF217, GPX1, MAPK8IP1, LITAF, PRIM1, POLR2A, RBM5, KTI12, RNF8, SMIM1, PKN1, FCGR2A, UBA5, BET1, SCYL3, CYB5D2, TAF4, BCL7A, AGTRAP, EFHD1, TST, FYTTD1, PPP4C, HDGFL3, NEMF, VDAC1, R3HCC1L, YAE1, CAPG, FTL, SHOC2, AASDH, RANBP1, SIRT4, NCLN, GAS2L1, RASL11B, CCNB1, DRAP1, FILIP1L, BIN1, GLI4, BTG4, SLC10A1, PTPN20, FIS1, EXT2, CCDC112, SESN3, SRP19, MOB3A, CNTROB, DLC1, IFT20, MRPL3, RHOA, ARIH1, CCDC59, SRSF6, ABHD5, IFI30, PYCR1, YIF1B, COPS3, TDP2, ARF5, MTFR1, BICDL1, RASGEF1A, SPC24, SEMA7A, EIF3B, ENC1, FMNL3, S100A5, PBDC1, STK16, SCD, USP6NL, NTAN1, REEP4, PDPN, NAXE, RAB6A, ADPRS, MRPS25, MRPS10, RRAGA, CHM, ARFGEF1, BCL10, ZNF283, WDR19, PRR5, LMNB1, SLC28A3, RPP30, POLR1G, PRPF18, CHCHD7, WIZ, HYCC2, AATF, OSBP, GRB10, HYOU1, NDC80, ZC4H2, INCENP, MCM8, SPCS1, UROS, SENP3, ARL14EP, MAX, MYO18A, TRAPPC3, SCLT1, SACK1D, CLASRP, UVRAG, HYPK, PRKN, TMA16, SPIDR, DUSP7, PHB1, DNAJB11, MRTFA, ARPC1A, ZNF8, ARHGDIA, ESF1, COX16, MXD1, TMED10, SRP14, CLK1, MGAT4C, DIXDC1, ZNF280D, USE1, KCTD8, NAGK, ORMDL2, CLDN23, CTNNBL1, ACO2, ASB3, WDR6, MPP1, CENPM, TIMCC, RAD21L1, PSMC3, S100A10, RCAN3, KPTN, HNRNPF, IMPDH1, H2AZ1, ASB6, CLSPN, BCAR3, TBC1D8, SCAF1, MRPL13, IQCB1, TRAPPC9, CLN5, NAA60, CASP6, SNX10, FBL, NAA35, HMGB2, SET, MKLN1, EPHB3, BCAR1, ZNF512, ZKSCAN8, FNTA, RAD23B, GLCCI1, NOP10, SART1, IPO7, ZNF414, OGFOD1, GJA4, MCF2L, EDF1, TMED5, TRIM71, ZNF583, INTS14, CCT5, RPS14, MPDU1, PHGDH, IFITM3, TDRD7, SLC35B3, DOLK, ING1, IMMP1L, CCSAP, KLF5, PCNA, ALG13, PDHA1, TMC4, MDH2, PTGR1, RBM14, UBIAD1, MCL1, SEPTIN6, STX1A, TRIM41, TROAP, RNF5, RFC2, ACP6, TRIM62, RBCK1, SHROOM2, H2BC3, UTP6, BMPR1A, NELFCD, BNIP1, BNIP2, ZBTB35, NFKBIA, PPP6R3, CLK4, ZNF268, TFDP1, VMA22, S100A11, RTL5, SLC71A1, NAF1, MCAT, LDLR, TBCC, EIF3CL, GUF1, SOD1, IFI44L, ALKBH5, KIF20A, ERF, QTRT2, RPS8, MRPS30, TIMM50, STX6, ZFTRAF1, FYRD1, HOMER2, PRKAR2A, FOS, FURIN, ADRB2, GALNT12, AFF1, TBC1D9B, CBX3, AVEN, ALG9, RPL8, ATRIP, LIN9, MICU2, TMEM59, CORO1B, PCYT2, ALG3, ISCU, UBQLN2, THAP4, NOTCH2, ENO1, USP9Y, AIMP1, LNP1, CDC16, BCAN, SLC9B2, L3MBTL2, PLIN2, RPL19, MAPK7, SREBF2, NAGA, EIF5A, MVB12B, LZTS1, RAMAC, CREB3, CLTA, JKAMP, MSH3, STARD4, DIS3L2, MAGED1, NSMCE4A, PLAC8, CORO7, TBL3, TM2D3, GABARAP, UGDH, YARS1, FAM169A, HIC2, DDX6, TMEM184B, HMOX2, PDIA4, MRPL15, FKBP4, SPG7, B3GNT3, TMEM216, RTF1, SHTN1, CEP57, DALRD3, ORC5, TUT7, BCAS2, RPS3A, PDGFRB, GTF2H5, CCDC97, EBNA1BP2, ADAT1, DMWD, DNAJB12, MYL9, PARS2, SLC38A7, ZFP57, TTC38, TBX6, TEFM, GTSF1, HPS1, COPG1, STYX, RAB14, MED10, SZRD1, MYO1D, SMCHD1, DNAJC10, SGO1, TAF7, TFF3, BASP1, SART3, RPL14, GPRC5C, PACRGL, FECH, FBXO5, TNNC1, ZBTB3, RIPK2, RSU1, PLRG1, MRPL37, SUPT4H1, PRMT5, GALNT11, OXSM, NCBP1, KSR1, PTPN5, TUBB2B, EIF3M, PIGL, PDCL3, CAMSAP1, RRP36, SEL1L3, CCDC142, MKX, CENPT, FSD1L, TMEM256, HECTD3, ATG2A, RPL10, LY6G6C, RNF128, ZNF214, EHMT1, ZC3H3, DCTD, RPL7A, MUS81, DAZAP2, LMNA, PFDN6, RND2, MBD4, ELP5, SLC1A5, CHID1, GPANK1, RBM48, SNX22, H2BC26, APBA1, KCNK1, NRBP1, STARD10, POLN, MAPRE2, CEP70, MOGS, COL1A2, HCK, KLHDC10, MAD1L1, PER1, AKIRIN2, KLF12, VASP, BRSK2, GNG4, HINT2, UBD, WDR46, UBE2O, AP2M1, LLGL2, ZRANB3, CLNS1A, FGFR1, ERI3, STRN4, PDE6D, CCDC43, DNM1, PAK1, PRKAB2, MTHFR, REXO2, NDUFB5, TNFSF12, ZNF419, ACTR2, RELA, SH3BGRL3, BTG1, C3, SERBP1, POT1, GAS2L3, CDKN2A, NT5C2, NDUFV1, SLC6A8, RHEB, ATF6, GEMIN7, MRPS17, TMEM259, CAP1, TOMM7, TUBA4A, SAMD12, PITX1, CCDC51, DPPA3, EDEM1, UBXN11, R3HDM4, SFN, EIF2S3, PGLS, PIGV, TCP11L2, MIX23, GATC, TPM2, MCCC1, BTRC, CAMSAP2, CFL2, RPN1, POLD1, RPRD1B, FKBP8, PCNX3, SCFD2, BAG3, ABCF2, SRSF1, XKR8, MCRS1, RBBP7, TEN1, VPS37C, OTUD5, FLII, FOXP1, ATP1B4, CTDP1, HIF1A, CDNF, SLC25A21, NIPA2, HCCS, UHRF1, PLD1, CETN3, ARHGAP29, BRMS1, MGLL, CTSE, RBM3, HSPA1A, NDUFB6, PAIP2, YPEL5, MIA2, CKS1B, PMPCB, R3HCC1, CCDC91, H2AZ2, AP2A2, DGCR6L, PRPF3, KLHL36, SINHCAF, CCDC134, PSMA8, WDR62, TOR1B, ERAL1, GNAT2, NUF2, YPEL2, TRAIP, SACK1G, MGST3, ZW10, PRKD1, WWTR1, EXO5, OSTM1, ZBTB17, PPP3CB, DCAF15, ACSF2, HARS2, GOLPH3, NFE2L2, WIPF3, ANKRA2, DVL2, PTPN2, COXFA4, TOP3B, PTPN23, WASHC4, BTF3, TIMP2, IGF2BP2, SALL2, PHB2, TAAR1, GRAMD2B, PNKP, BCL6B, CHTF8, ANXA3, SMAGP, PCIF1, NUP37, H2AJ, CCDC86, EXOSC3, TMSB10, FOXRED1, PEDS1, ASS1, DTNBP1, TK1, KLF4, DKKL1, NME3, GTPBP2, NDUFS8, ATP5MC2, PIM1, ZNHIT2, IGFBPL1, CEP170B, ATP5IF1, SAPCD2, RPS6, ZBTB4, RIT1, CACNB3, CUL2, RPF1, STAM, COPB1, BNIPL, MAPRE1, RAB28, COQ5, KAT2B, DMD, PHF13, UBA2, STMN1, EEF1A1, PRKD2, NTAQ1, NDUFAF1, KLHDC8B, TMEM62, MIS18A, PWWP2A, MRPL1, MC2R, PLOD3, RNF123, ACTL6A, FRA10AC1, HNRNPH1, USP53, PRKX, SF3B1, PSRC1, FOXO3, IFT52, HNF4A, ALG14, AKR1A1, RNF114, DOK4, MSRB1, SPRED1, PIH1D1, LYPD3, JUN, ZIM3, SPATS2L, CTPS2, PLCD3, MVD, MTMR1, SOCS4, STAR, GFRA3, NAPA, SIDT2, MBNL3, GARNL3, RBM28, PSMA6, ARRDC1, DBT, SLC35B2, PDCD10, COG2, RPL28, ZDHHC7, ARHGAP39, BPNT1, NUCB2, RWDD3, UFD1, CRABP2, RAC3, NAA11, CTTNBP2, BRIP1, PPP1R9A, RPS6KA2, SAR1A, UBALD2, PUS7, RER1, RRP12, PPP2R5D, TAX1BP3, PELO, MAEA, SYCE2, TP53RK, SLC35E3, PRCC, UBE2Q2, CNGB1, TSPAN4, IDH3G, CHST11, CRADD, PIGU, BCL2L14, CCDC85C, RIPOR1, NOP2, ETS2, PRDM2, SCAMP3, UTP15, SLC44A2, TMEM39B, PPA2, CITED2, ACBD5, TECR, KIFBP, ZNF354B, TMEM147, COMMD2, PDCD5, FDFT1, MIF, FAM50A, ARF6, HSPG2, PFDN1, ASH2L, SPATA16, METTL15, LYPLA2, CYB561A3, LRIF1, NCOR2, ATP6V1F, ENPEP, TSC22D2, DAXX, HPS3, GTF2H3, SFXN2, PCED1B, KIAA0930, RRP1, PRPH, KIAA2013, KIF14, LGALS7B, SLC27A4, RAB35, HOOK3, TONSL, B4GALT2, DPPA4, SRSF10, NDUFB10, CCT8, DEDD2, NDUFB9, AP2S1, CC2D2B, FBXO47, LMO4, SPOP, TEK, MMP15, CNKSR1, FRMD4B, MAGOH, KLHL5, PABPC4, DENND1C, MIS12, PSMD9, ENPP3, ABCC9, ITFG2, DDX17, MAN2A2, MIDN, LRRC30, PIK3R1, UBE2E1, EGR1, SLC17A7, CSRNP2, GABRA3, ITSN2, IL1A, LAS1L, MBP, UPK1A, TMEM128, PORCN, CDK5RAP3, TXNDC17, COMMD1, MRPL11, MIEN1, PELI1, AURKB, NME1, ATP6V1E1, ANKRD27, CCAR2, RPL7, PAPOLG, TPM1, EIF3D, PIP5K1C, ADD2, CDS1, SMPDL3A, ATP6V0C, DSCC1, RPL35, SLC12A8, SLC25A22, ELMOD3, ZNF300, NOL10, CTDSPL, TCF25, LRCH4, RANBP6, ALDH18A1, SKA2, NFIL3, USP20, BORCS5, SBNO2, DHDDS, PNPLA2, POLR2D, TNFRSF10D, ZNF197, CCR7, PERP, PIGW, NSMCE1, PCGF3, CSNK2A2, SPC25, RUNX1, FARSB, TUB, SLC67A2, PSKH1, MANF, BBIP1, CXCL16, PFDN2, SNRPB, TRIML2, SLC38A5, ZNF74, RAB11A, SNRPG, DYNLT1, CCN1, VPS25, HDAC5, KIFC3, MRPL39, SNRPE, ELMOD2, GRPEL2, IFRD2, TXLNA, CCDC62, CRIP1, SCNM1, UBFD1, CLIC1, NUP50, HBS1L, GSDMB, SHCBP1, FAM204A, PRKCQ, COQ6, RPS19, RSL24D1, LY6E, ZNF667, XIAP, HDAC10, DDX55, CSTB, NQO1, PLAT, ROR1, PDRG1, TRAM2, COX5A, LINGO1, ARSA, MVK, CDKN1A, ZSCAN30, FMO4, RAB3D, TSPYL2, GLMN, HIP1R, NEK9, H2AC14, AAMP, TSR1, SRP9, FAM171A1, PHC2, DNAJC25, ARRB2, ZDHHC18, RPS13, HARS1, MAP7, MTF2, MFSD8, APLF, TTC1, LIMS2, PRDX1, FBXO30, DIDO1, MCM9, SEC13, TET3, MIGA2, ATP5MC3, HTRA2, IBTK, APOL3, TMEM63A, NAA10, BAG2, ACAA2, CHTF18, SAP30, FADS3, EPAS1, TBC1D2, GRINA, PODN, BRI3, ERCC4, CNOT3, MBTPS1, SNX6, SUB1, PTN, LIG1, COMT, NELFA, DISP3, UTP3, LCAT, ZFP30, KDM5A, SURF4, HS2ST1, AKT1, NAPG, ZNF341, GET1, RAD9A, POLI, H2BC15, FARS2, SH3BP1, MOV10L1, PROSER1, SEC22B, STK25, PPME1, CDK11B, TOMM70, RAB3C, GUSB, TACO1, PITPNM1, MSH2, CFL1, POLR2M, FBXO22, PLSCR1, ITPA, CSDE1, MTURN, PCCB, CABLES2, SNX14, MAML2, FARP1, MSH6, DACT1, TMEM127, IFT122, FCF1, SAFB, ZNF416, ITPRIP, LIN52, RTN3, BCLAF1, NEK2, DNAJC14, PSMB1, XRRA1, ZNF385A, THEM4, PEX5, DUSP11, MKRN1, SCP2, GCLC, TTLL12, GIGYF2, PSMB5, SRFBP1, PFDN5, TJP2, SIAE, GSE1, ARHGAP10, BAMBI, ERCC8, CEPT1, LGALS3, RPL37A, BNIP3, NEU1, ZNF598, PSAT1, ARHGAP11A, NDUFS5, DAD1, TRAF4, MRPL10, ERO1B, SNX3, BTBD3, MALSU1, DDX23, PRKAR1A, OLFM2, S100PBP, HVCN1, RPS6KA6, DSG3, LSM3, ORC6, RUFY2, ABCB7, AK2, CYB5R4, CIITA, PTMS, HAUS7, SPCS2, GRP, PGM1, NLGN3, SLC25A40, PROSER3, SSR1, PTPN9, PRMT9, MUC4, PPP1R15A, LAMA5, NID2, BABAM1, ZNF18, GOLPH3L, DYNLRB2, ETHE1, PCBP4, BSG, TMUB1, GOLT1B, NAPB, ADGRL1, DYNLL1, HSPB8, FKBP2, HDAC3, SERINC3, DGAT1, TUT1, RAB33B, TPPP, NUCB1, TMED3, MRPL17, LGALS1, FRMD4A, FKBP15, NOC4L, SERF1A, PEX11G, WRN, GUCD1, WARS2, EPPK1, RPS4Y1, CTBP1, SKIC8, POLR2E, C2CD3, DDX39A, HMGCL, APOBR, TMEM11, TRA2A, MTARC2, GM2A, PSMD11, ZNF398, IGBP1, RPL10A, ABHD17A, STPG1, DCAF12, TFIP11, SNW1, SRSF2, BRD4, NDUFA7, FAM78A, PPP2R5B, L1CAM, TMBIM1, PABPN1, TYW2, ANP32E, XPR1, ERI1, POLE3, BEND4, SEPHS1, OCEL1, RPL24, RNASEH1, CFAP126, DSTN, PRIM2, ANGEL2, TRIO, PRMT7, ATXN7L2, VPS26B, CCDC68, RPL13A, MSRA, CAPZB, GPAT2, TCOF1, TENT5C, RNF26, SGCB, PHRF1, NFE2L1, RNF121, PSMB6, FHIP2B, MRPL55, FKBP1A, FTH1, TMX3, LAMP1, CATSPERD, CDC7, CRCP, CNN3, SSBP3, CTU2, VPS18, MAU2, DCAF13, FBLN2, STRIP1, PSAP, HDGFL2, DENR, DUSP12, MTF1, EIF4EBP1, BBS12, ZSCAN16, ZBTB2, PLEKHO1, BLOC1S5, MRPL47, FBXW12, COPG2, COMMD3, RPAP3, AOX1, DNAJC8, MOB2, ASNSD1, MAN1B1, ATP1B3, OGA, ANAPC11, GNPNAT1, ZDHHC4, CHAC1, MLXIP, EIF1AD, SUCLA2, DCTN4, MMS22L, SLC29A2, LIPA, PMM2, MICALL2, EIF4A2, PANK3, JUNB, CYB5R3, UXS1, IRF1, ZDHHC24, RNF25, DBF4, SPDL1, BRD10, GBGT1, R3HDM1, SCAF4, FIBP, ARL5A, ARPC2, HGS, VPS39, NUFIP1, RFX5, NAA20, CREB1, CCT4, TPRA1, HSPB3, PHC1, POU5F1, ECHDC1, PRR13, CCND2, SGTA, SNAP23, RHOD, HEXA, RFXAP, SPINT2, SLC35B4, INPP5D, RNF126, SRP54, MKKS, MLEC, PDE7A, MARVELD3, PLPBP, BAG6, SPDYC, CEP63, RPL17, TTC5, PTPN1, DDIT3, UBE2D3, TMA7, AKT3, RALGDS, FZR1, PRSS23, FKBP5, RAB10, FAM131A, CREBZF, CHERP, SEC11C, NADK, CDC123, ATP6V1G1, NRBF2, MFF, MYBL2, OTUD3, ELAVL3, ARGFX, LIX1, RPL39, TBCE, ARPC5, BOD1, RPL38, CHP1, SLC35A4, NUP85, IRF6, PPP1R37, ZFP36L1, PLK2, ACBD4, UBL7, BUD23, HMGN5, STX16, TSPAN7, FOXO1, NUPR1, AP5Z1, POGLUT2, MAN2B1, CNN2, CALD1, NDUFAF3, SCFD1, TPRG1L, RPL3, GAB2, ZNF638, RALY, HAX1, NR1D2, MED28, MDM4, EPRS1, KIAA1217, ARGLU1, VRK3, MBTPS2, NDUFB1, PRSS22, DAP, LPCAT1, SARS2, DNPEP, CADM1, UBXN1, SLC50A1, CUL7, ASF1B, MACROH2A1, RCBTB1, COPB2, ALKBH1, HEXIM2, RNF180, NLGN2, KAT7, NHLRC3, CERCAM, ZER1, GLOD4, CHMP1A, ELP2, DNLZ, SLC15A2, ERGIC1, PTMA, FA2H, TRIM27, RPS19BP1, SBDS, MARVELD1, KATNB1, HDAC8, SMARCD2, DDOST, MIPOL1, BCAP31, P4HA2, KRI1, FOXK1, CEP250, ACAT2, WHR1, HOXC6, JRKL, ZCCHC3, CDCA2, UQCRB, ANP32B, PEX7, FGFR3, NANS, SIRAL2, DHCR7, ANKRD42, PCDHB11, KLHL40, AS3MT, RGMB, TBC1D31, STARD3, LYSET, MRI1, DDX42, NAGPA, KCNJ10, MIER3, MRPL24, ZNF589, CTSH, ZDHHC13, TMEM14C, PLA2G4B, EPS15, NPC2, PPIA, DHX38, MAMLD1, RBX1, SYNGR1, PARVA, VPS29, UBE2E3, LYZ, DTWD1, SDC2, CASP2, NT5C, TAGLN2, MEMO1, SIPA1L3, GPN2, FBRSL1, PPIF, TM4SF1, SNRPC, WASL, RPL15, PGAP2, GDI2, SEC61A2, SLC39A10, MICOS10, TFEB, AP5S1, PLK4, MOB1B, JDP2, SLC43A2, IDI1, ZNF473, DRG1, ABI2, NGRN, LSM14B, SLX4, PURB, DOCK6

Column: Data_Sheet_1.XLSX-IVF_vs_scNT-symbol
Caption: We identified **1**  Click here for additional data file
Genes (314): LRWD1, PVR, NDUFC1, CD24, TMED8, CARF, MX1, LTBP1, HNF1B, ZNF226, TERF2IP, EIF6, UPRT, RERGL, GNG7, TMPRSS11E, SCUBE2, STK10, NPRL3, LPAR3, BIRC2, PARM1, ARFGEF3, PAM16, SLC39A4, VEGFB, NEDD4, TAF1A, CPPED1, PTPA, LARGE2, GRAMD1C, GGPS1, SRPX2, PACC1, MUC13, CLTB, FMR1NB, SPSB1, IQCE, LIMK2, OSMR, ILDR1, TUSC1, SVBP, SSR3, CHRNA1, EPB41L3, CFAP54, ZNF814, SP140L, ZNF397, IMPACT, CCL22, PHKA2, KLK10, RBM44, RND1, PPP1R11, ALPL, TRAF3IP2, FAM13C, ROBO1, ENPP6, WDR74, LNX1, BTBD9, PLXND1, TAF1D, TXNDC9, CDK2AP2, FXN, TMEM175, IGSF5, KANSL1L, FOSL1, FBXO8, FAM20A, CYB5R4, PTGIS, GPR3, NTMT1, FAM217A, S100A3, MYC, IL36RN, RHOBTB1, IER3IP1, SPON1, RAP1A, PAAF1, CRISPLD2, ARRDC3, EIF5A2, EIF1AY, SH3BGR, GATM, CDK6, KRT7, CRMP1, ZNF263, MOCS3, MGAT5B, LGALS7, PFKFB3, PGAP4, MTERF1, ADA, LRRC3B, ELOB, HDAC11, TNFRSF1B, SMS, CPNE8, GPR18, CDC42EP1, EMILIN2, MEGF11, SIK1, SPRYD7, TXNIP, UBALD1, AGTR1, SULT1C4, GNA15, HIGD1B, EFCAB11, ST6GALNAC6, OAF, MED21, MCM4, TMEM192, MPP2, RNASE1, TBX18, DDIT4L, ARID4A, PRAF2, ZNF791, FSTL1, CSRP1, ZC3HAV1, MPPED2, LPXN, IER3, PLCH2, H2AC17, NR4A1, ENDOU, SYCP2, TPMT, SLIRP, MRPL20, MIER2, TRIOBP, ZNRD2, RPL12, FBLN7, OAZ1, CCHCR1, GABRP, SOD2, BRINP1, IL10RA, ZNF266, YBX3, MAFF, DOCK9, EVI2B, CAPN3, RNLS, DPP4, PRXL2B, ARRB1, UCP2, TAF13, SMPD3, HNF4G, SLC39A2, TRIM14, UQCR10, SMTN, RHOG, LRRC4, MOCOS, SH2D5, BCL6, BHLHE40, RALGPS1, MT2A, CHRNA7, IL11RA, CD300LG, DGUOK, TALDO1, MYL5, STXBP6, EFS, GMNN, ENTPD1, SPATA22, FOLR3, FLT1, H1-5, MRPL19, APOL3, IFT88, KLK7, RXRA, TSR2, CLDN1, JAG2, AMPD2, IRF2BP1, LRP1, NUGGC, OGFRL1, SHISA2, GATA2, NXF3, IGFBP5, CD44, LTBR, RFX1, DYNLL2, PER3, CST3, IKZF1, SLC13A4, ECE1, ACTA2, IMMP2L, CREB3L4, DCHS2, NSUN5, NR3C1, CHUK, AHI1, SESN1, H2BC11, RPS16, SULT2B1, GBP2, MACC1, DHX58, TPRN, CYP11A1, CYP17A1, ETV5, CEP295, CLDN10, HSD17B13, THBS1, HSD3B1, PLAU, SOCS2, THBS4, PYCR3, FAM133B, TUBB4A, APOA1, KLHL21, SEMA4C, TDRD1, EIF1, MUC1, MXRA5, UNC13A, KRT19, COX8A, BICC1, GIMAP8, GPR171, MRPL43, TOB1, IL2RG, MPC1L, EML2, LIG4, PLTP, NFKB2, NYNRIN, KRT80, PPP1R13L, ANGPTL1, HEATR1, STK40, PTK2B, ACAD10, DDX4, PDZD2, SIRT5, CD74, TAP1, ALCAM, B4GALNT2, ZNF674, PDF, SALL1, PTGES, UEVLD, ORAI1, SMIM19, TBX1, ANXA7, TAF11, H1-1, LCP1, ST6GALNAC1, CT47B1, STYK1, THAP12, PLEKHH1, UBB
